Paper: PMC11749704
Source: Rummagene, which extracts columns of genes from supplementary tables. Genes are given as human symbols even where the study used another organism, and not in the table's order.

Column: lnac034_suppl_Supplementary_Table_S1-S5.xlsx-Supplemental_Table_1-Supplemental_Table_1_Differentially_expressed_genes
Genes (1208): TSPAN14 ZNF770 MRPS24 ILF3 GAN KIAA0930 PPP3CA SPG7 DYNC1LI2 DST MLXIP PTP4A1 SEC62 LMO4 CSDE1 ACTR3B PSMA3 NDUFA1 GLG1 DPYSL3 SLC5A3 IGF1R NHSL1 PNMA1 SPTAN1 CDK8 PCSK1N CALR MSI1 ARHGDIA ATP5MG ARPC2 SYNJ2BP TMEM47 CZIB HMGB2 PAGR1 CXADR AGO3 HNRNPA2B1 GET3 POU2F2 SMARCA4 CAPZA1 PCMT1 FABP7 PABPN1 GDF11 NDFIP1 PCSK2 APLP1 RPS18 NLRP1 NDUFA7 RPS2 KIF21A NCS1 RPS25 ALKBH5 WAC BAZ1B MLLT11 TP53I11 HMGA1 ZNF793 TLE5 N4BP2 TSHZ1 PSMD7 WSB1 SPEN PAX6 GJD2 DOCK7 NRP2 BRD1 BASP1 PHIP RUNX1T1 TPBG VPS35 GPATCH2L RTN3 THOC2 RAMAC UBA6 ANKRD11 MACF1 FNBP1L RIC3 TOP2B PAFAH1B2 SAFB BRD3 VOPP1 RPL30 ATP6V1G1 CYFIP2 RPS15A GLOD4 MSI2 FKBP1A GPC1 DBN1 RTN4 CACNA1A HNRNPH1 NDUFC2 SRP9 ANTKMT DCLRE1C STARD3NL TMEM59L BCL11A RETREG2 RPS7 LHX8 ARRDC3 CALD1 PHACTR1 PGAP1 CBFA2T2 TAF15 SF3B2 GNG2 P4HB ZNF618 MT-ND4 NUSAP1 SUGP2 EMC10 NEFM FOXN3 ERG28 RPL23 CSNK2A1 EMX2 C14orf132 RPL3 NSD2 ODC1 SOX9 CNTNAP2 SLC25A6 PPP2R1A PEG10 SEC63 H2AC20 RPL21 ELAVL3 GIGYF1 ZMYM2 NELL2 ATP5MC1 B4GALNT4 SNRPD2 SLC32A1 NRXN2 PRDX5 PABPC1 KIF3C MTX2 ZNF292 FADS1 ZBTB20 HTATSF1 UPF2 MXD4 EIF4A1 APC CDC20 PSMD9 UBE2C OCIAD2 GTF2H2 PNN HDGFL3 YLPM1 PLEKHA1 BAZ2B DGCR8 DDX39B TLCD3B MLEC TMEFF1 AGO1 GRB2 EBP ISLR2 TXNL4A ZMYND11 FEZF2 H1-4 PGM2L1 SLC22A17 ARID5B MCM4 SLC3A2 RPL37 EIF4G2 PGK1 RPL14 USP11 F2R C18orf32 KIAA0408 TLE1 UXT EPM2AIP1 ACKR3 DNAJC7 LETM1 MTMR9 DFFA NSG2 TMEM258 HNRNPF ATP5MC2 CLASP2 IRF2BP2 MT-ATP8 CNOT7 ACTR10 ARHGEF7 SP9 EFNA2 MEST SCO2 ROCK2 PALLD PWWP3A PSMC5 LTO1 GRIA2 UBL5 TCAF1 DNM1 RPL12 HIPK2 DCX PLPPR3 GAS1 SPCS1 PRRC2B MGST1 PDPK1 FOS TM7SF2 HINT3 MVD CACNA2D1 RO60 HNRNPDL KHDRBS1 SRM NT5DC2 DUSP8 PRR4 SEPTIN6 ROGDI NR2F2 RPS28 SRRM2 RPL10 DCTPP1 MIF UBXN7 KIF5C MYO10 PHGDH ZNF652 KRTCAP2 HK1 KDM6B NFIB PSMD1 SLC17A6 PRRC2C ATP6V0D1 HMGCS1 RPL19 KPNB1 PNRC1 BZW1 DHFR MAGI1 YWHAG ARID1B RUFY3 TSPYL1 MGST3 BAG6 MTCH2 SBNO1 PUS7L UBE2D3 TUBB4B SMARCA1 ZNF608 CIAO2A DAAM1 EIF5A DRAXIN PAM AKIRIN1 C1QBP CUL1 GNB1 GNB5 SST ENSA FNDC5 KIF1B FSTL5 HSPA8 CERT1 UBXN4 H1-2 NCKAP1 BAALC KMT2B TBR1 GUK1 LHX1 VPS53 ZNF445 PHAX RPS19 YAE1 KMT2C CALU EVL CYP51A1 CEP15 RPS27 GLI3 KANSL1 CARMIL1 NEUROD1 AGAP1 NMT1 HEXD STT3B TASOR RPL22 YWHAB ARF5 CHLSN KDM1A PLEKHB2 POLR2B AKT1 INSR ABHD16A MAT2A H4C5 SSR1 RPL36 G3BP2 PJA2 CASK THRA UQCRB SYNE2 BSDC1 KIF1A ATP1A1 SCD5 PTTG1 SAR1A ZNF148 FAM181B ROMO1 TRIM24 BSCL2 RPS13 INSM1 BOD1L1 LRATD1 SPRING1 PDXP XPOT UBR4 IDI1 CAPRIN1 NDUFB1 CANX LHX9 HNRNPM SYP SSTR2 AARS1 UBE2S DLX6 JPH4 RPP21 SIPA1L2 CHCHD2 ZKSCAN1 NFASC MYO6 RPL27 NHLH1 N4BP2L2 METAP2 MRPS6 SEPTIN9 CAP1 DMRTA2 LONP1 PTPRD SCG5 ARK2C NOVA1 CDH2 NUP93 RPL7L1 SEPTIN10 TRIM33 EIF4G1 PRELID1 NHLH2 LYPD1 KMT2A HSPA9 TOMM20 PSAT1 MTRES1 NUDT4 PPP1CB CHD7 MAP4K4 RPL13A EEF2 WNT7B GDAP1 PFN2 CACUL1 NDUFA13 ARL4D FUS LARP1 BMERB1 RESF1 RPL27A PKM KPNA6 JUNB TRIM44 ZFHX4 EXOC5 CDK13 ID3 NUDT3 PCDH9 RAB3B HSPA4 LY6H TXNIP H1-5 DDX46 DYNLT1 ASB3 NFIA RPLP2 NDST3 TLE4 GPS2 CFAP410 DDB1 THTPA EHMT2 SEPTIN7 RAB2A SEPTIN3 RRP1B PHF20L1 RPLP1 ATXN2 RNF10 TBL1XR1 C1orf56 AP3D1 TP53BP1 RPS29 HES5 FZD5 SECISBP2 THOC7 HNRNPA1 MSH6 NDUFB4 ZC3H14 FAM171A2 EIF3F ATP5F1E ASCL1 DBNDD2 SUPT16H PCDH7 ZNF785 PPDPF NOVA2 LTBP4 ARX CDK1 RPS26 KPNA4 RCN1 RPL41 NUP160 HERC1 BCAP31 EIF4E BCLAF1 IGFBPL1 GOLGB1 DPM3 TPM3 FYN TXN DHCR7 ATP6V1A STUB1 ADCY2 PSMD2 TTC19 PCSK7 CD47 FSIP2 FTH1 GSX2 ANK3 IVNS1ABP ADD2 NCAM1 EGLN2 YWHAZ SCN3B SESN3 PBX3 CSNK2A2 SRSF2 RGS17 POLR2J3 STARD7 UBE3A ATF6B ZNF791 MAB21L1 CBX6 CLPTM1L HSP90AB1 NUMA1 TUBGCP4 MARCKS PRPF40A SNAP25 CASTOR2 PCNX4 SBK1 H3C4 RIF1 RPS11 PBK DIPK2A CHST8 FAU PRRC2A CCNB2 PACS2 HSPH1 NCALD NDUFS1 GNG5 CWF19L2 CD81 ACTR3 BCL11B GOLIM4 VAX1 C11orf96 CAMK2N1 IFI44L TRIM2 TMX4 HNRNPU GNAI3 RAD23B ARHGEF12 MAP1LC3B COX16 TMEM160 AARSD1 NEMF MAPK8 VCP MASP1 NCBP2AS2 BCKDHA STX12 SDHC UBE2N RAP2A RPS10 RANBP1 GGH MAP4 SEPTIN2 TET1 WDR73 EFNB2 BLCAP HES4 RACK1 SREK1 H3C2 MAP6 GALNT11 PAM16 PPP1CA IAH1 GABARAP CELF5 SET LRRN1 HAPSTR1 SRGAP3 NCOR1 VEZT MARK3 RPL38 AKIRIN2 GRIPAP1 ATP5ME TUG1 CREBBP MEX3A RABL6 PET100 SARAF PACC1 KDELR2 MAZ SLC6A8 KLHL7 PRKAR1A SLC25A1 MT-ND6 GOLM1 BACC1 ABI2 AZIN1 ADNP LRP1 ELAVL4 NOL4 CDC42 RPL26 MID1 NRXN1 DLX2 NGRN UBE2M EP400 MCM7 UPK3BL1 NAA15 DCC LIN37 FBXO21 GATAD1 CRK AGO2 YTHDF1 ORAI2 NKTR SV2A NAV1 CRYZL1 PAPOLA CTNNB1 RNASEK RPS3A APLP2 RPL23A YWHAQ BRD4 TMEM132A MRPL38 MDM4 OGA PPM1G NUP42 DMWD PPP2R5E MTCL3 CREG2 CD63 ZNRF1 KLF6 FAM89A WNK1 EPHA3 EPB41L3 SYNCRIP MAP1B CIAO2B TNRC18 ACTR2 DNAJA1 RALGAPA1 SYT1 RGMB CSNK1E ATP1B1 ATP6V0A1 ACLY LMO1 SCD ID2 TSPAN7 ATP2B1 SFPQ FRMD4A MAPK10 ITSN1 RPL24 CEP170 CENPF LIMCH1 ST8SIA1 TLCD5 ATP13A2 OLFM1 RPL28 CADPS ARHGAP21 UBE2V1 SRSF6 CRMP1 NSMF HIP1 MIB1 ACSL3 INA CMPK1 PRC1 GTF3A RASGRP1 SLC75A1 RPS17 TMED2 ACAT2 TUBA1A KIF5A NPTN EIF3A ZIC2 TOMM5 H2AC8 SHF AHCYL1 WBP1 FAM227A CLTC RPS3 CSNK1A1 SPAST C6orf62 CYCS CDC42EP3 EMX1 CELF2 MPRIP ATP6V0C CNP SSRP1 PTPRZ1 RPS23 CAB39 UTP14C ENC1 PBX1 EIF2AK1 PLD3 ARPC3 POGZ MMUT GRM3 TCF4 CCN2 CKS1B ATP6AP2 DHCR24 RGS2 TOMM7 DLX1 MEAK7 PRKAR2A DZIP3 NEUROG2 EPHA5 SLC35E3 SLC66A2 ATP6V0B TPR SVIP RPL31 CARS1 ACVR2B HNRNPL NES H3-3B FOXK2 RBIS ATRX TRH PABPC4 PLCB1 TTC4 MICOS13 MCM3 YARS1 SMARCC1 SNF8 RAB6A RNF145 SIX3 TOP2A HSDL1 H2AC11 HIGD2A LONP2 USP5 CLIP1 MAP2 UBA2 EIF2AK2 FARP1 AURKAIP1 PARP1 DHX9 NIPBL RAB10 SORBS2 EXOC7 IMMP1L RASA4 PTPRF KDM5A BEX4 THRAP3 MAP1LC3A DLK1 PHACTR3 SAFB2 RAF1 LAPTM4A SLC39A6 IGFBP5 WLS KIF5B RPS8 RPS21 DPYSL5 POU3F3 RB1CC1 CDK5R1 VKORC1 CUL3 RPL6 EHBP1 COA8 PTN XRCC5 USP22 KLHL35 CARS2 PCMTD2 GET1 GNAQ PTP4A2 ZNF609 RAP1B RPS14 DNER IGF2BP2 DACH1 ZNF207 NSA2 DICER1 CCDC88A ARL2BP KAT6B CACNG8 CIAO3 TMA7 TSC2 RPL22L1 TNRC6B CCN1 ZNF462 RTN1 LYPLA1 SNCA ZNF286A DIPK1B CELF4 PDPN STRBP CXXC4 HIF1A FGFBP3 SERPINI1 NBEA SLC25A4 LMO2 EIF3B BPTF RSF1 SRRT RPS12 H4C3 KMT5B CALM1 TSPO MT-ND1 PHF5A PHLDA1 SAMD3 RAB4B LAPTM4B NASP DLX5 ZC3H13 RPL34 MSMO1 TASOR2 IPO9 IRGQ ANKRD46 DOK5 CTTN TOR1AIP2 SF3B3 ANKRD17 SNX15 TCF3 ADD1 CECR2 RBM27 SEMA6A NTM PRPF8 ZNRD2 RPL35A PGRMC2 DENND11 RYK HNRNPD LSM4 RWDD3 ATP2C1 IGDCC3 FOXO3 SREK1IP1 GTF2I FGFR3 ASH1L CHTF8 SFRP2 SQLE GSK3B DENND10 KALRN WASF3 TSPAN5 ENAH NOP53 PGAM1 AK1 ATF4 MYH10 ACTG1 CELF1 LDHA ZNF397 ARL5A SOX4 IER2 PSMD14 SMARCE1 MTMR4 PCM1 SEC11C AURKB CRABP1 TCF12 CDH4 MICOS10 RPS16 HAUS4 GNG10 TBCB NRN1 SON APP GALNT1 LCOR TMEM33 TOMM40 MT-ND3 SARNP FKBP2 UNCX RPL39 RPL36A HDLBP DMAC2L RUSC1 NDUFA3 ATCAY RGS12 RPL10A RBM4 EMC4 BTG1 NAPB CEP78 PRDX1 SH3BP5 MT-ND4L DCAF7 HMGCR SMIM26 JUND GAP43 VIM SEM1 TCEAL2 RPL17 CHIC2 ZNF91 CKB TTC3 SPINT2 RPS6 PUM1 IDH1 NME1 RPS20 LOC102724023 PRXL2A SLC38A1 GAD2 HNRNPA3 SEPTIN11 RPL11 SF3A2 TMEM163 RFK SMARCA5 DYNC1H1 RPL32 TULP4 SREBF2 FDPS CCNY HSP90AA1 ITM2B CASP3 USP47 YWHAE PAK3 EI24 COX7C SRSF4 RSPO3 FDFT1 SNX27 RPS27A SERINC1 IPO5 RPL5 FKBP4 ARID1A GRK2 ARL6IP1 RAB18 GPM6B JPT1 SOX11 SLC71A1 SUMO1 AFDN UBE2H DMRT3 AP2M1 MTLN UBE2V2 PGRMC1 TOMM6 KIDINS220 UBE2G2 RNF157 SMC1A CCNB1 SAMD4B SEC61A1 KIF3A LRRC75A PKIA STXBP1 ROCK1 BEX3 VGLL4 SKP1 RPL35 HSPA1A CXXC5 ELAVL2 PHF14 APBA2 FASN GIGYF2 ASNS ARIH1 HACD3 TUBB3 SETD5 POU3F1 ACAP3 RSPO2 KPNA2 DYNC1I2 SYT4 OBI1 ID4 HOOK3 IARS1 HDAC2 CSRNP3 TRAPPC5 NACA UCHL1 CHD4 PBRM1 PODXL2 B3GAT2 CHGB ABCF2 SMS SESTD1 ZNF875 DDIT4 SPPL3 BICD1 EEF1G LHX2 HMGN4 IGSF21 SINHCAF GNAS UBTF ZNF37A GOLGA4 DNMT3A EZR SPTBN1 RBM6 CRABP2 TSPAN13 FAT4 NME2 SS18 ANAPC5 DCTN5 GAD1 FHL1 RPL37A ATXN10 PCLO EWSR1 PSMA6 FAM174C PPP3CB LUC7L3 TGIF1 RAD50 TAOK1 TMEM256 YIPF4 RBFOX3 GGA1 ARMCX3 ZIC1 IPO7 GPBP1 TSN EP300 RPL7A RBM10 SMIM15 ADH5 ARID2 NKX2-1 DYNLL1

Column: lnac034_suppl_Supplementary_Table_S1-S5.xlsx-Supplemental_Table_5-Supplemental_Table_5_Primers_used_in_this_study
Genes (11): IDI1 DHCR24 LDLR DHCR7 ABCA1 FDFT1 HMGCR CYP46A1 HMGCS1 LSS NPC2
